Source: Rummagene, which extracts columns of genes from supplementary tables. Genes are given as human symbols even where the study used another organism, and not in the table's order.

Genes (1264): ABCB10, ABCF1, ABHD12, ABLIM3, ACADVL, ACAT1, ACBD6, ACSS2, ACTA2, ACTG2, ACYP2, ADAM19, ADCY6, ADCY9, ADGRE2, ADGRE5, ADRB2, AFAP1, AHNAK, AHNAK2, AIG1, AIM2, AIP, AJUBA, AKR1C2, AKR1C3, AKT1, AKTIP, ALDH1A3, ALDH3B1, ALDH7A1, ALG9, ALPK1, AMZ2, ANAPC11, ANAPC13, ANAPC15, ANAPC4, ANGEL2, ANGPT1, ANGPTL4, ANKRA2, ANKRD13A, ANO10, ANO6, ANTXR2, ANXA1, ANXA2, ANXA2R, AP1M1, AP5S1, APEX1, APMAP, APOBEC3F, APPBP2, ARAP3, ARB2A, ARF4, ARHGAP30, ARHGAP45, ARHGEF18, ARHGEF2, ARID4B, ARL4A, ARL6IP1, ARMC7, ARPC5, ARSJ, ASAP1, ASAP2, ASPH, ASPM, ASXL1, ATF3, ATF5, ATF6, ATG16L1, ATG2A, ATL3, ATN1, ATOSA, ATOSB, ATP1B1, ATP2A2, ATP2B4, ATP9A, ATXN1, ATXN2, AVEN, AXL, B3GLCT, B4GALT7, B9D2, BACE1, BAD, BAG3, BAIAP2, BAX, BAZ1A, BBS1, BBS10, BBS2, BCAT2, BCCIP, BCDIN3D, BCKDK, BCL2L1, BCL2L12, BCL3, BCL6, BCL7C, BCL9L, BEND6, BIRC2, BIRC3, BMP4, BNIP3, BORCS7, BRD9, BRMS1, BST2, BTBD3, BTG2, BUB3, BUD13, C11orf68, C12orf57, C12orf75, C12orf76, C19orf53, C1RL, C1orf53, C5, C6orf47, C6orf62, C6orf89, C8orf82, CA5B, CACNB3, CALD1, CANT1, CAP2, CAPN2, CAPNS1, CARD10, CASP4, CASP6, CASP7, CAST, CATSPER1, CAV1, CAV2, CAVIN1, CAVIN3, CBX5, CCDC15, CCDC47, CCDC85B, CCDC90B, CCDC92, CCDC9B, CCL2, CCN1, CCN2, CCNA2, CCND1, CCNDBP1, CCS, CD163L1, CD2BP2, CD44, CD46, CD68, CD70, CDC42BPA, CDC42EP3, CDCA4, CDH2, CDK10, CDK14, CDK2AP2, CDK6, CDKN1A, CDKN2C, CDR2L, CEMIP2, CENATAC, CENPE, CENPF, CEP192, CERS2, CFAP68, CFH, CFI, CGAS, CHFR, CHMP6, CHST14, CHSY1, CIRBP, CITED2, CKAP4, CKB, CLCF1, CLDND2, CLIC1, CLK2, CMBL, CMTM3, CNIH2, CNN2, CNOT12, CNOT2, CNTF, CNTNAP1, COL12A1, COL13A1, COL15A1, COL18A1, COL4A1, COL4A2, COL4A5, COL5A1, COL6A1, COL6A2, COL8A1, COLEC12, COMMD10, COMMD5, COMMD7, COPS7A, CORO1B, CPNE1, CPT1A, CPT1C, CPXM1, CREBBP, CRELD1, CRIM1, CRISPLD2, CRK, CRYBG1, CRYZL1, CSAD, CSNK1D, CSNK2A1, CTDNEP1, CTDSPL2, CTNNBL1, CTXN1, CUL5, CWC15, CWF19L2, CXXC1, CYB561, CYB561A3, CYB561D2, CYBC1, CYTH1, CYTH2, DAP, DBN1, DBNL, DCAF16, DCAF6, DCTN2, DCUN1D5, DDB2, DDR2, DDX10, DDX27, DDX47, DDX59, DEGS1, DEMA1, DENND2A, DENND5B, DEPP1, DGKA, DGKD, DGKQ, DHCR7, DHPS, DHRS3, DIABLO, DIP2A, DISP1, DIXDC1, DLGAP4, DLGAP5, DLX1, DNAJB1, DNAJC3, DNAJC4, DNAL1, DNER, DNLZ, DNTTIP1, DOCK5, DPAGT1, DPCD, DPF2, DPP3, DPYD, DPYSL2, DRAP1, DSEL, DSTN, DTD1, DTWD1, DUSP12, DUSP19, DUXA, DYNLRB1, ECHDC2, ECI2, EDEM2, EED, EEF1AKMT1, EEF1AKMT3, EEF1D, EEF1G, EFCAB11, EFEMP1, EFEMP2, EFNB2, EGF, EHBP1L1, EHD2, EHD3, EIF2B4, EIF3C, EIF4E, EIF6, ELAC2, ELAPOR1, ELF2, ELF4, ELL2, ELMOD2, ELOB, ELOVL6, ELP5, EML3, EMP3, ENC1, ENG, EPHA2, EPHA4, EPHX1, EPN1, EPN2, ERBB2, ERGIC3, ESYT2, ETS2, EVA1B, EVI2A, EVL, EXOC1, EXOC7, F2R, F2RL2, F3, FADS1, FAF2, FAIM, FAM114A1, FAM174A, FAM193A, FAM20C, FAM89B, FARS2, FAS, FAU, FBXL12, FBXW7, FERMT2, FERMT3, FEZ2, FGF2, FHL2, FIBP, FIZ1, FKBP2, FLII, FLNB, FLOT2, FNDC3B, FOSL1, FOXC1, FOXD1, FOXF2, FOXJ2, FRMD6, FSCN1, FSTL3, FTL, FXYD5, FZD1, FZD2, G2E3, G6PD, GABRE, GADD45B, GAGE12H, GAGE2B, GAGE6, GAGE7, GALK1, GANAB, GAS6, GATC, GBE1, GBP2, GCC1, GCNT2, GLIPR1, GMPR2, GNA12, GNG2, GNG4, GOLGA8B, GOLIM4, GORAB, GPC2, GPR137, GPRC5A, GPSM2, GPX1, GPX4, GPX7, GRAMD2B, GRB2, GRK2, GULP1, H1-0, H1-10, H1-2, H2AX, H2BC5, H3-5, HAS3, HAUS4, HBEGF, HCFC1R1, HEATR6, HEBP2, HFE, HIF1A, HIF1AN, HIKESHI, HINFP, HIPK2, HLA-A, HLA-B, HLA-E, HM13, HMGA1, HMGB2, HMGB3, HMGN4, HNRNPA1, HNRNPH1, HNRNPL, HNRNPUL1, HNRNPUL2, HOMER3, HOXB2, HOXB5, HOXC4, HOXC9, HPCAL1, HS3ST3A1, HSD11B1L, HSPA1A, HSPA5, HYI, HYOU1, IAH1, ID1, IFI30, IFITM1, IFNAR1, IFT46, IFT56, IGF2R, IGFBP6, IL10RB, IL11, IL6, IL6ST, IL7R, ILK, IMPDH2, INAFM1, INF2, INO80E, INPP5A, INPPL1, INSIG1, INTS2, INTS4, IPO4, IRAK2, IRF2BP2, IRF3, IRF9, IRX3, ISG20L2, ITFG1, ITFG2, ITGA11, ITGA2, ITGA3, ITGA5, ITGAE, ITGB5, ITGB7, JKAMP, JMJD8, JPT1, JUN, JUND, KANK2, KCNMA1, KCNN4, KDM2A, KDSR, KEAP1, KHDRBS1, KHNYN, KIAA0586, KIF14, KIF3B, KIF5B, KIFAP3, KLF2, KLHL5, KLK3, KMT2A, KRABD3, KRT15, KRT18, KRT80, KRT81, LAMB1, LAMB3, LAMC1, LAMTOR1, LARP6, LARP7, LASP1, LBHD1, LCMT2, LDB2, LDOC1, LEPR, LFNG, LGALS1, LIAT1, LIFR, LIMCH1, LLGL1, LMNA, LMNB1, LNPEP, LPAR1, LPCAT3, LPIN2, LRATD2, LRFN4, LRP10, LRRFIP1, LRRFIP2, LRRK1, LTBP3, LTBP4, LTO1, LUC7L, LUZP1, LYPD6, MACROH2A1, MAGEA1, MAGEA3, MAGEA6, MAGEC2, MAGEE1, MANBAL, MAP1B, MAP1LC3A, MAP3K7CL, MAPK6, MAPK8IP3, MAPRE1, MARF1, MAVS, MB21D2, MBOAT7, MCL1, MCM3AP, MCUB, MDK, MEA1, MECOM, MED16, MED19, MED20, MEIS1, MEIS3, METAP1, METTL17, MEX3B, MEX3D, MFAP1, MFF, MFSD11, MGAT2, MICOS13, MIDEAS, MIDN, MKNK2, MLKL, MLLT11, MNX1, MOB3A, MPDU1, MPP4, MPRIP, MRFAP1, MRFAP1L1, MRI1, MRPL28, MRPL51, MRPL54, MRPS21, MSANTD2, MSANTD4, MSH3, MSRB1, MSRB3, MT2A, MTA2, MTCL2, MTHFD2L, MTMR11, MUS81, MVP, MXD4, MXRA7, MYADM, MYL6, MYO19, MYO1C, MYOF, NAA38, NAAA, NABP2, NAIF1, NANP, NAT14, NBEA, NBN, NBPF11, NBPF3, NCAPD2, NCEH1, NCOA3, NCOA6, NCOA7, NCOR2, NDC80, NDP, NDUFAF3, NDUFS8, NECTIN2, NEK7, NETO2, NFE2L3, NFIX, NFKBIA, NFS1, NIBAN1, NIBAN2, NKAPD1, NLGN2, NMB, NME3, NME4, NME7, NMI, NMRAL1, NOA1, NOL3, NOP10, NOSIP, NOTCH1, NPTX1, NQO1, NR1H2, NR2F1, NR2F2, NR2F6, NREP, NRGN, NRIP1, NRM, NRP1, NSF, NSMCE4A, NT5C, NT5C2, NTM, NTN4, NTPCR, NUAK2, NUB1, NUCKS1, NUDT16L1, NUF2, NUMA1, NXF1, OCEL1, OCIAD1, OCIAD2, OLFML3, OPA3, OPN3, ORMDL2, OSMR, OST4, OTUD4, P3H2, PAF1, PAGR1, PALS1, PAM, PAQR7, PAWR, PCDH18, PCDH7, PCDHB12, PCDHB13, PCDHB2, PCDHB5, PCED1A, PCNX2, PCNX3, PCNX4, PCSK7, PDE1C, PDGFC, PDLIM1, PELO, PEX2, PEX39, PFDN5, PFKL, PFN1, PGAP3, PGBD1, PGM2, PGM2L1, PHAX, PHF11, PHKB, PHLDA1, PHLDB1, PHLDB2, PHPT1, PICALM, PIGS, PIGT, PIH1D1, PILRB, PITPNM1, PITX2, PKN1, PLAG1, PLAGL2, PLCG1, PLCL2, PLEC, PLIN3, PLK2, PLOD2, PLP2, PLPP1, PLXNB2, PMEPA1, PNKP, PNMA1, PNP, PNPLA6, PODXL, POFUT1, POGLUT2, POGLUT3, POLD4, POLR1H, POLR2A, POLR2G, POP1, PPA2, PPARG, PPDPF, PPIC, PPM1D, PPM1M, PPP1CA, PPP1R11, PPP1R14B, PPP1R18, PPP2R1B, PPP3CA, PPP4R1, PPP4R3A, PRAG1, PRCP, PRDX5, PRELID1, PRKAB1, PRKAG1, PRKAG2, PRKCA, PRKCSH, PRMT1, PRNP, PROCR, PRR16, PRRC2A, PRSS23, PRSS53, PSD4, PSMB5, PSMC5, PSME1, PSME2, PTGER4, PTGES, PTGS2, PTK2, PTMA, PTMS, PTPN14, PTPN21, PTPRF, PTPRK, PTPRN2, PTS, PVR, PXDN, PXN, PYM1, QSOX1, QTRT1, R3HDM4, RAB26, RAB27B, RAB2B, RAB8A, RABEP1, RAC1, RAC2, RALGAPB, RAP1GDS1, RAPGEF2, RAPH1, RASA1, RASA3, RASIP1, RASSF7, RBCK1, RBIS, RBM14, RBM34, RBM39, RBM4B, RBM7, RBMS3, RBPJ, RCOR3, RDH10, RDX, RESF1, REX1BD, REXO2, RFTN1, RGL1, RGS2, RHNO1, RHOB, RHOBTB3, RIC8A, RIN1, RIPK1, RNASEH2C, RNF182, RNF213, RNF26, RO60, ROCK2, ROGDI, ROMO1, RPA1, RPL13, RPL34, RPLP0, RPN2, RPRD1A, RPS2, RPS27, RPS27L, RPS6KA4, RPS6KB2, RRAGB, RRAS, RRM2B, RSRC2, RTL8A, RTL8C, RTN3, RTN4, RUNX2, RUVBL2, S100A10, S100A11, SAC3D1, SACK1D, SAMD9, SBNO2, SCAF11, SCAMP3, SCAND1, SCG2, SCML1, SDC1, SDC4, SEC23B, SEC23IP, SEMA3C, SERPINB7, SERPINE1, SERPINH1, SERTAD1, SERTAD4, SETBP1, SF3B2, SFRP1, SGSH, SHB, SHC1, SHISAL1, SHLD1, SHOC2, SIDT2, SIGIRR, SIPA1L2, SIX5, SKIC2, SKIDA1, SLC10A3, SLC12A4, SLC14A1, SLC16A3, SLC22A4, SLC2A4RG, SLC30A9, SLC35E1, SLC35E3, SLC35F2, SLC37A2, SLC38A10, SLC38A2, SLC39A1, SLC39A4, SLC39A8, SLC43A2, SLC44A2, SLC7A11, SLC8B1, SLIT2, SLITRK6, SLMAP, SMAD3, SMAGP, SMARCA1, SMARCC2, SMG7, SMIM7, SMYD2, SNAP25, SNX21, SNX5, SOCS5, SORBS3, SOWAHC, SOX18, SOX4, SP1, SPA17, SPACA6, SPATS2L, SPCS3, SPOCK1, SPPL2A, SPRTN, SQOR, SRC, SRGN, SRP9, SRPX2, SRSF5, SS18, SSBP2, SSBP4, SSR2, STAU1, STC2, STK24, STK3, STK4, STMN3, STN1, STX10, STX1A, STX5, STX8, SUGP1, SUGP2, SULF2, SUMO3, SUOX, SUPT16H, SVBP, SYDE1, SYT15, TACC2, TADA3, TAF5L, TAF6L, TAGLN, TAGLN2, TAP1, TBCK, TBL1X, TBX3, TCF12, TCF4, TCIRG1, TENM3, TENT5B, TFAP2C, TFPI, TGFA, TGFB1I1, TGFBI, TGFBR2, TGM2, THBS1, THBS3, THG1L, THY1, THYN1, TIA1, TICAM1, TIMELESS, TIMM8B, TIPARP, TKFC, TLCD5, TLE4, TLN1, TLN2, TLR4, TM7SF2, TM9SF1, TM9SF4, TMEM108, TMEM109, TMEM123, TMEM134, TMEM138, TMEM141, TMEM14B, TMEM14C, TMEM168, TMEM175, TMEM179B, TMEM204, TMEM216, TMEM218, TMEM230, TMEM256, TMEM259, TMEM42, TMEM43, TMEM44, TMEM50B, TMSB15A, TMTC4, TNFRSF11B, TNFRSF12A, TNFRSF1A, TNFRSF21, TNFSF9, TNIP1, TNRC6A, TNS3, TOR1B, TOR3A, TOR4A, TOX2, TP53, TP53BP2, TP53I3, TPBG, TPD52L2, TPM1, TPM2, TPM4, TPX2, TRAFD1, TRAM2, TRAPPC1, TRIAP1, TRIM13, TRIM26, TRIM27, TRIM28, TRIM39, TRIM5, TRIM8, TRIOBP, TRIP10, TRIP6, TRMT112, TRPC4AP, TRPM2, TRPT1, TSEN34, TSPAN12, TSPAN31, TSPAN5, TTC17, TTC3, TTC9C, TTPAL, TUBB, TUBB2B, TUBB6, TUBGCP2, TUFT1, TWSG1, TXNDC15, TYK2, TYMS, U2AF2, UAP1, UBA6, UBAP2L, UBASH3B, UBE2E3, UBE2G1, UBE2H, UBE2S, UBE2Z, UBQLN2, UFC1, UHRF1, ULK1, UNC93B1, UPF1, UQCC1, UQCC3, UQCRB, USP5, VAMP4, VAMP5, VAPA, VASN, VEGFA, VEGFC, VEZF1, VEZT, VKORC1, VOPP1, VPS26B, VPS51, WDR26, WDR36, WDR4, WDR6, WNK4, WNT5A, WTAP, WTIP, XAB2, XPC, XRN2, XYLT2, YAP1, YBEY, YPEL5, YWHAE, ZBTB22, ZBTB4, ZBTB45, ZC3H11A, ZDHHC4, ZDHHC7, ZFC3H1, ZFP36, ZFP36L1, ZFP36L2, ZFP82, ZGPAT, ZHX3, ZIK1, ZKSCAN4, ZMAT3, ZNF146, ZNF175, ZNF202, ZNF213, ZNF217, ZNF22, ZNF260, ZNF266, ZNF302, ZNF329, ZNF337, ZNF408, ZNF415, ZNF419, ZNF480, ZNF511, ZNF521, ZNF544, ZNF548, ZNF558, ZNF583, ZNF594, ZNF595, ZNF627, ZNF649, ZNF668, ZNF75D, ZNF761, ZNF827, ZNF83, ZNF839, ZNFX1, ZPR1, ZSCAN26, ZSCAN5A, ZSCAN9, ZSWIM1, ZSWIM3, ZSWIM4, ZSWIM6, ZSWIM7, ZW10, ZYX
Column: 12964_2022_989_MOESM5_ESM.xlsx-cluster_1-Unnamed_1

Genes (1597): AAGAB, AAMP, AATF, ABCC2, ABCC5, ABCD1, ABCD3, ABHD10, ABHD17C, ABHD8, ABITRAM, ABRACL, ACADM, ACAP2, ACCS, ACO2, ACOT7, ACP1, ACP3, ACP5, ACSF2, ACSL1, ACSL3, ACSS1, ADAM23, ADCY1, ADGRG1, ADGRG6, ADGRL1, ADO, ADSL, AFG3L2, AFMID, AGAP1, AGAP3, AGAP6, AGFG1, AGTRAP, AIFM1, AIMP2, AK2, AKAP7, AKIRIN1, ALDH18A1, ALDH1A1, ALDH3B2, ALG3, ALG6, ALK, ALKBH3, ALKBH6, ALX1, AMD1, AMMECR1L, ANAPC1, ANKDD1A, ANKRD27, ANKRD28, ANKRD54, ANKRD6, ANKS1A, ANXA7, AP1S2, AP3M1, AP3M2, APAF1, API5, APIP, APOD, APOE, APOO, ARHGAP19, ARHGAP31, ARHGEF16, ARHGEF7, ARID3B, ARIH2, ARL1, ARL14EP, ARL5A, ARL8B, ARMC10, ARMCX1, ARNT2, ARPC1A, ARPC1B, ASAH1, ASF1A, ASF1B, ASIC1, ASNSD1, ASPHD1, ASRGL1, ATAD3A, ATAD3B, ATG3, ATG5, ATIC, ATL1, ATOX1, ATP10B, ATP1A1, ATP1B3, ATP5F1C, ATP5MC1, ATP5MC3, ATP5MF, ATP5MG, ATP5MJ, ATP5PB, ATP6AP1, ATP6V0A4, ATP6V0B, ATP6V0C, ATP6V0D1, ATP6V0E2, ATP6V1A, ATP6V1B2, ATP6V1C1, ATP6V1E1, ATP6V1F, ATP6V1G1, ATP7B, ATPAF1, AUNIP, AURKAIP1, AVL9, AVPI1, B3GAT1, B4GALT4, BACE2, BAMBI, BCAN, BCAP31, BCKDHA, BCL2, BCL2A1, BCL2L13, BDH1, BECN1, BEND3, BEST1, BET1, BEX3, BHLHE41, BIN3, BIRC7, BLM, BLTP3A, BLVRB, BMP8A, BMP8B, BMX, BNIP3L, BOLA3, BRCC3, BRI3, BRIX1, BRSK1, BTBD7, BTF3L4, BTG3, BZW2, C10orf90, C11orf58, C11orf96, C1QTNF1, C1orf115, C1orf174, C21orf91, C2orf69, C5orf22, C7orf57, C8orf33, C9orf85, CA11, CA14, CA8, CABIN1, CABLES1, CACHD1, CAPN3, CAPN5, CARMIL1, CASP9, CASZ1, CATSPERT, CBFB, CBX6, CBX7, CCDC106, CCDC117, CCDC28A, CCDC34, CCDC43, CCDC59, CCDC6, CCNC, CCND3, CCNQ, CCR1, CCT4, CCT6A, CCZ1B, CD164, CD276, CD320, CD63, CDC25A, CDC40, CDC45, CDC7, CDCA7, CDK11B, CDK18, CDK2, CDKN2A, CEACAM1, CELF2, CELSR2, CEP104, CEP85L, CERK, CFAP20DC, CGGBP1, CGN, CHAF1B, CHAMP1, CHCHD2, CHCHD4, CHCHD6, CHD1, CHD7, CHEK2, CHL1, CHMP2B, CHN2, CHRNA6, CHST6, CIAO1, CILK1, CIPC, CITED1, CKMT1B, CKS2, CLCN2, CLCN7, CLDN14, CLDN15, CLEC2D, CLN8, CLYBL, CMC2, CMPK1, CMTM8, CNBP, CNKSR3, CNOT9, CNPPD1, COA1, COBLL1, COMMD4, COMMD9, COMT, COMTD1, COPG1, COPRS, COPS8, COQ3, COQ7, COX15, COX17, COX5A, CPEB1, CPEB2, CPOX, CPT2, CPTP, CPVL, CRACD, CRBN, CREB3L2, CRELD2, CRIPT, CRYAB, CRYZ, CSDE1, CSPG4, CSRP1, CSTF2T, CTDSPL, CTH, CTHRC1, CTLA4, CTNNB1, CTNS, CTSH, CTSK, CX3CL1, CXADR, CXCL1, CXXC5, CYB5R2, CYCS, CYP1A1, CYP27A1, CYP2J2, CYP2R1, CYP4V2, CYRIB, CYSTM1, CYTH3, DAAM1, DAAM2, DAB2, DACT3, DAG1, DAPK1, DBF4, DBI, DBT, DCP2, DCT, DCTN6, DDT, DDX28, DENND1A, DENND5A, DERA, DFFA, DFFB, DGCR6L, DGLUCY, DGUOK, DHDH, DHRS11, DHX33, DIAPH2, DIP2B, DIP2C, DIPK1B, DIPK1C, DKC1, DLL3, DMXL2, DNAJA3, DNAJB12, DNAJC11, DNAJC12, DNAJC13, DNAJC19, DOCK7, DPH2, DPH3, DPH5, DPY19L1, DRC4, DRD4, DRG1, DTL, DTNBP1, DTX3L, DUS1L, DUS4L, DUSP22, DUSP23, DUSP6, DUT, DYNC1I1, DYNC2LI1, DZIP1L, E2F2, E2F5, EAF1, EAF2, EARS2, EBF1, EBP, ECD, ECE2, ECT2, EDEM1, EDNRB, EEIG1, EEIG2, EEPD1, EFCAB7, EFR3B, EGR1, EGR3, EIF1AX, EIF2A, EIF2B5, EIF3B, EIF3D, EIF3E, EIF3L, EIF4E3, ELF1, ELK1, ELMO1, ELOVL2, ELOVL4, ELP2, ELP3, EMC2, EN2, ENOPH1, ENOSF1, ENPP1, ENPP4, ENPP5, ENTREP1, EOLA1, EOLA2, EPB41L3, EPHA3, EPS15L1, ERI3, ERICH1, ESS2, ETF1, ETV4, ETV5, EWSR1, EXOC6, EXOSC1, EXOSC10, EYA1, EYA4, F11R, FABP5, FAHD2A, FAHD2B, FAM131A, FAM133B, FAM161A, FAM167B, FAM180B, FAM234B, FAM50A, FAM50B, FAM8A1, FANCI, FAR1, FARP1, FARP2, FASTKD1, FASTKD2, FASTKD4, FAXC, FBH1, FBXL7, FBXO2, FBXO32, FBXO7, FCGR2A, FCRLA, FDFT1, FGD1, FGF13, FGFBP2, FGGY, FIGNL1, FKBP5, FLVCR2, FNTA, FOS, FOXJ3, FOXN2, FOXO1, FOXO4, FOXP1, FRAT2, FYCO1, FYN, FZD3, FZD9, G3BP1, G3BP2, GAB2, GALK2, GALM, GALNT12, GAS1, GAS2L3, GATA4, GATD3, GCAT, GDAP2, GDI2, GDPD5, GFM1, GGA2, GGCT, GHDC, GHITM, GHR, GJA3, GJB1, GK, GLMP, GLUD2, GMPS, GNB1, GNB1L, GNB4, GNL2, GNPDA1, GNPTAB, GOLGA4, GOLGA7, GOLGA7B, GOLM1, GON7, GPC4, GPD1L, GPHN, GPM6B, GPN3, GPNMB, GPR137B, GPR143, GPR180, GPR19, GPR3, GRAMD4, GRB10, GRB14, GREB1, GRINA, GSPT2, GSR, GSTA4, GSTM1, GSTM2, GSTM4, GSTO1, GSTZ1, GTF2B, GTF2H1, GTF3C2, GTF3C3, GTSE1, GUCD1, GXYLT1, GYG1, GYG2, GYPC, H2AZ1, H3-3B, HACL1, HADH, HADHB, HAUS7, HDAC2, HDAC4, HDHD5, HEBP1, HES1, HES6, HEXA, HEXIM2, HEY2, HIBADH, HIBCH, HIC2, HK2, HLTF, HMCES, HMGXB3, HMGXB4, HMOX1, HNMT, HNRNPDL, HNRNPH3, HOGA1, HOXD13, HPS1, HPS4, HRK, HROB, HS1BP3, HS2ST1, HS3ST1, HSCB, HSD17B10, HSD17B11, HSF2, HSPA4, HSPA9, HSPB2, HSPBAP1, HSPD1, HSPH1, IBTK, ICMT, IDH3A, IDH3B, IDH3G, IDS, IER3IP1, IFI16, IFI27L1, IFI27L2, IFI35, IFT27, IFTAP, IGBP1, IGDCC4, IGFBP1, IGFLR1, IGSF11, IGSF3, IGSF8, IKBKB, IL17D, IL1RAP, IL27RA, ILKAP, IMMP2L, INKA1, INPP4B, INTS10, INTS11, INTS13, INTS9, INVS, IP6K1, IQCB1, IRF4, IRS2, IRX6, ISG20, ISOC1, ISOC2, ITGA7, ITGA9, ITGB3, ITGB3BP, ITPKB, JAK2, JAZF1, JOSD1, KANK1, KAT2A, KAT2B, KATNB1, KAZN, KBTBD2, KCNAB1, KCNN2, KDELR3, KHDRBS3, KIAA0930, KIAA1549L, KIAA2013, KIF1B, KIF3C, KIF6, KLF15, KLHL21, KLHL22, KLHL29, KLK6, KPNA1, KREMEN2, KRI1, KRIT1, KRT27, KRTAP21-2, KRTAP6-3, KYAT1, L3MBTL2, L3MBTL3, LAD1, LAGE3, LAMA1, LAMC3, LAMTOR5, LARGE1, LARP4, LARS2, LCOR, LDB3, LDHB, LDLRAD3, LDLRAP1, LEF1, LGALS3, LGALS8, LHFPL2, LIMK2, LMBRD1, LNX2, LONRF1, LPL, LRIG1, LRMDA, LRP4, LRPAP1, LRPPRC, LRRC20, LRRC47, LRRC8B, LRRK2, LSAMP, LSG1, LSM5, LTA4H, LTV1, LUM, LURAP1, LY96, LYAR, LYL1, LYSET, LYSMD2, LYST, LZTS1, MAD1L1, MAD2L1BP, MAD2L2, MAF, MAFG, MAGEH1, MAIP1, MALSU1, MAMDC2, MAMLD1, MAN1C1, MAP3K10, MAP4K5, MAP6D1, MAPKAP1, MAPRE3, MARCHF5, MARS2, MATN2, MAZ, MBP, MBTPS2, MC1R, MCAT, MCCC1, MCEE, MCM3, MCM5, MCM7, MCOLN2, MCOLN3, MCRIP2, MDC1, MDH1, ME2, MED8, MED9, MEGF10, MERTK, METTL15, METTL21A, MFAP3L, MFN1, MFN2, MGAT4A, MIB2, MICA, MICAL1, MID1IP1, MIEF1, MIF, MINAR1, MINDY3, MINPP1, MIPEP, MITF, MIX23, MKRN1, MLANA, MMACHC, MMGT1, MMP8, MOAP1, MOB1B, MOCOS, MOCS1, MOSPD1, MPC1, MPDZ, MPLKIP, MPP2, MPST, MRAP2, MREG, MRPL2, MRPL20, MRPL3, MRPL30, MRPL35, MRPL37, MRPL44, MRPL46, MRPL50, MRPS11, MRPS15, MRPS17, MRPS2, MRPS22, MRPS25, MRPS31, MRPS35, MRPS5, MRPS6, MRPS9, MRRF, MRTO4, MSX1, MTERF1, MTFMT, MTFP1, MTFR1, MTFR2, MTHFD1, MTLN, MTO1, MTOR, MTPAP, MTRES1, MTRF1L, MTRR, MTSS1, MTURN, MTUS1, MXI1, MYC, MYL10, MYO10, MYO5A, NAA10, NAB2, NADK, NAGLU, NAP1L4, NAPEPLD, NARS1, NAT1, NAV2, NCAPH2, NCK2, NCKAP5, NCKAP5L, NCLN, NCOA4, NDC1, NDN, NDRG2, NDUFA10, NDUFA6, NDUFA7, NDUFA8, NDUFAB1, NDUFAF2, NDUFAF4, NDUFAF6, NDUFB3, NDUFB4, NDUFB5, NDUFS3, NEDD9, NEIL2, NELFCD, NEMP1, NEU1, NFASC, NFIA, NFKBIE, NFKBIZ, NFYC, NHERF1, NHLRC3, NICN1, NIF3L1, NIN, NIPSNAP1, NIPSNAP2, NIT2, NKIRAS1, NKX3-2, NLGN1, NLK, NME1, NOAZFP, NOL12, NOP58, NPAS1, NPDC1, NPHP4, NPL, NPM1, NQO2, NR1H3, NR2C1, NRBF2, NRCAM, NRP2, NRROS, NSRP1, NSUN4, NT5C3A, NT5DC1, NT5DC3, NUDT14, NUFIP2, NUP210, NUP35, NUP37, NUP42, NUP43, NUP50, NUP93, NUS1, OAF, OARD1, OAS1, OMA1, OMG, OPA1, OPHN1, ORC3, ORC5, ORC6, ORMDL1, OSBPL5, OSBPL9, OSGIN1, OSTM1, OXCT1, OXNAD1, P2RX4, P2RX7, PA2G4, PACSIN2, PAG1, PAK4, PANX2, PAQR4, PARD6G, PARK7, PARL, PARP9, PARPBP, PARS2, PARVB, PAXIP1, PBK, PC, PCBD1, PCBP4, PCCB, PCMT1, PCYOX1L, PCYT2, PDCD10, PDCD6, PDCL3, PDE3B, PDE4B, PDGFD, PDGFRL, PDHA1, PDHX, PDIA5, PDK3, PDSS1, PDSS2, PDXDC1, PDXP, PDZD4, PDZRN3, PEBP1, PECR, PELI2, PEPD, PES1, PEX10, PEX14, PFKM, PGAP6, PGCKA1, PGD, PGM1, PHACTR1, PHB1, PHF13, PHF5A, PHGDH, PHYH, PI15, PI4K2A, PI4KA, PICK1, PIGH, PIGX, PIK3R3, PIK3R4, PIM3, PINX1, PIP4K2A, PIP4P2, PITHD1, PITPNB, PLCG2, PLD1, PLEKHA4, PLEKHG3, PLEKHH1, PLEKHH2, PLEKHO2, PLK1, PLOD1, PLP1, PLPBP, PLPP3, PLPP7, PLSCR1, PMEL, PMP2, PMPCA, PMPCB, PNKD, PNLIPRP3, PNMA3, PNMA8A, PNO1, PNRC2, POC1B, PODXL2, POLB, POLE3, POLQ, POLR1D, POLR1F, POLR2F, POLR2L, POLR3G, POMGNT2, POP7, POPDC3, PPA1, PPARGC1A, PPEF1, PPFIBP2, PPIA, PPIE, PPIH, PPM1E, PPM1F, PPM1H, PPP1CB, PPP1R14C, PPP1R2, PPP1R3F, PPP3CB, PRADC1, PRAME, PREP, PREX1, PRKACB, PRKAR1A, PRKCZ, PRKD3, PRKRA, PRMT2IP, PROM1, PROS1, PRR14L, PRR5, PRR7, PRUNE2, PRXL2B, PSAP, PSD3, PSEN2, PSMA2, PSMA5, PSMG4, PSPH, PTCRA, PTGR3, PTP4A1, PTPN3, PTTG1, PUM3, PYCARD, PYGL, PYROXD2, QDPR, QPCT, QPRT, QTRT2, RAB11FIP1, RAB17, RAB1A, RAB27A, RAB29, RAB2A, RAB32, RAB36, RAB38, RAB5B, RAB5C, RAB6A, RAB7A, RAB9A, RAB9B, RANBP1, RANBP2, RANGAP1, RAP1GAP, RAPGEF5, RAPGEFL1, RARS2, RASD2, RASSF2, RAVER2, RBM15, RBPMS2, RBX1, RDM1, REEP2, RER1, RERE, REV3L, RFC3, RFC5, RGMA, RGS10, RGS12, RHBDD3, RHBDF2, RHEBL1, RHOQ, RIMOC1, RINT1, RIOX2, RLBP1, RLF, RMC1, RNASE1, RNASEH2B, RNF114, RNF125, RNF13, RNF144A, RNF185, RNF220, RNGTT, ROBO1, ROPN1, ROPN1B, RP9, RPA2, RPE, RPF1, RPF2, RPL10, RPL15, RPL22, RPL3, RPL37A, RPL39L, RPL5, RPN1, RPS19BP1, RPS6KA3, RPS6KA5, RPS7, RPS8, RRAGC, RRAGD, RTCA, RTCB, RTKN, RTN4IP1, RTN4R, RTTN, RWDD1, RWDD2A, RYK, S100A1, S100A13, S100B, SALL2, SAMM50, SAR1A, SATB2, SBF1, SBK1, SC5D, SCAMP5, SCCPDH, SCLY, SCRN1, SDC3, SDCBP, SDF2L1, SDF4, SDHA, SDHB, SDIM1, SEC11C, SEC13, SEC22B, SEC61A1, SEC61B, SEC63, SELENBP1, SELENOF, SELENOI, SELENOK, SELENON, SELENOT, SEMA4D, SEMA5A, SEMA6A, SEMA7A, SENP2, SENP5, SEPSECS, SEPTIN3, SEPTIN4, SEPTIN9, SERBP1, SERINC5, SERPINB2, SERPIND1, SETDB2, SETMAR, SF3A1, SF3A3, SF3B1, SF3B5, SGCD, SGCE, SGK1, SGSM3, SH3BP5, SH3TC1, SHC4, SHROOM2, SHTN1, SIRPA, SIRT7, SKIC8, SKP1, SLAIN1, SLAMF9, SLC11A2, SLC15A4, SLC16A10, SLC16A6, SLC18A1, SLC1A4, SLC20A2, SLC22A23, SLC24A1, SLC24A5, SLC25A13, SLC25A16, SLC25A17, SLC25A19, SLC25A23, SLC25A25, SLC25A33, SLC25A39, SLC25A5, SLC2A10, SLC2A3, SLC30A1, SLC30A3, SLC31A1, SLC35G1, SLC35G2, SLC37A3, SLC39A11, SLC39A14, SLC39A6, SLC3A2, SLC41A3, SLC45A2, SLC46A3, SLC47A1, SLC49A4, SLC66A3, SLC6A8, SLC7A2, SLC7A5, SLFN12, SLITRK2, SLX4IP, SMAP1, SMAP2, SMARCD3, SMIM19, SMIM8, SMPDL3A, SNAP23, SNAP29, SNAPC5, SNCA, SNRPA1, SNU13, SNX10, SNX2, SNX3, SNX30, SNX4, SNX8, SOBP, SORBS1, SORCS1, SORT1, SOX10, SPACA9, SPART, SPATS2, SPG21, SPHK1, SPIRE1, SPIRE2, SPNS1, SPR, SPRY1, SPRYD7, SPTSSA, SQSTM1, SRBD1, SRI, SRM, SRPRB, SRPX, SRRD, SRSF12, SS18L1, SSR3, SSR4, SSU72, ST13, ST3GAL6, ST6GALNAC2, ST6GALNAC3, ST7, ST8SIA1, STAG2, STAM, STARD3NL, STARD5, STAT5A, STK32A, STRADB, STX3, STX7, STXBP1, STXBP2, SUCLG1, SUMF1, SUMO1, SUN1, SUPV3L1, SWAP70, SYAP1, SYNGR2, SYT11, TACO1, TAF1C, TAMALIN, TANGO2, TAX1BP1, TBC1D10A, TBC1D14, TBC1D16, TBC1D22A, TBC1D7, TBCA, TCEAL9, TCF20, TCN1, TDRD3, TDRD7, TENT5A, TESK2, TFAM, TGDS, TGFB3, TGFBR3, TGFBRAP1, THEM6, THNSL1, TIMM23, TIMM44, TIMP1, TJAP1, TLCD4, TLNRD1, TM2D1, TM4SF1, TMC6, TMED3, TMEM144, TMEM150A, TMEM169, TMEM170B, TMEM177, TMEM185A, TMEM192, TMEM201, TMEM268, TMEM33, TMEM38B, TMEM51, TMEM59, TMEM60, TMLHE, TMOD2, TMPO, TMT1B, TMTC1, TNFAIP6, TNFRSF14, TNFRSF19, TNFSF13B, TOLLIP, TOM1, TOM1L1, TOMM7, TOMM70, TOP3B, TOPBP1, TPD52, TPRG1L, TPST2, TRA2A, TRABD, TRAF3IP2, TRAIP, TRAK1, TRAK2, TRAP1, TRAPPC13, TRAPPC2L, TRAPPC6A, TRIM2, TRIM33, TRIM62, TRIM63, TRIT1, TRMT10C, TSC22D4, TSN, TSPAN3, TSPAN33, TSPAN7, TSR2, TST, TTF2, TTK, TTL, TTLL12, TTLL4, TTYH2, TTYH3, TUBB4A, TULP4, TXN2, TYR, TYSND1, TYW3, UAP1L1, UBA2, UBE2D4, UBE2E1, UBE2J1, UBE2J2, UBE2L3, UBE2N, UBE3C, UBE4B, UBIAD1, UBL3, UBL4A, UBXN2A, UCN, UNK, UPP1, UQCC5, UQCR10, UQCRFS1, UQCRHL, URI1, USP13, USP18, USP33, USP39, USP48, USP51, USP54, USP6NL, UTP11, UTP4, UTP6, VAMP3, VAMP7, VANGL2, VASH1, VAT1, VAV3, VBP1, VDAC1, VDAC2, VDAC3, VEPH1, VLDLR, VMA12, VMA21, VMA22, VPS26A, VPS33B, VPS36, VPS37A, VPS50, VRK1, VWA8, WASHC3, WASL, WBP11, WBP2, WDFY1, WDR12, WDR13, WDR46, WDR77, WDR91, WDSUB1, WEE1, WIPI1, WLS, WRAP73, WWC1, WWOX, XBP1, XPO4, XRCC6, XYLB, YBX1, YIPF6, YRDC, ZBED4, ZBED8, ZBTB20, ZBTB24, ZBTB33, ZBTB48, ZC2HC1C, ZC3H15, ZCCHC9, ZDHHC1, ZDHHC11, ZDHHC16, ZDHHC8, ZEB2, ZFAND1, ZFYVE16, ZFYVE26, ZFYVE27, ZMYND19, ZNF106, ZNF280A, ZNF280B, ZNF318, ZNF362, ZNF365, ZNF503, ZNF536, ZNF607, ZNF644, ZNF654, ZNF684, ZNF689, ZNF697, ZNF704, ZNF706, ZNF74, ZNF789, ZNHIT3, ZUP1, ZWINT, ZXDC
Column: 12964_2022_989_MOESM5_ESM.xlsx-cluster_2-Unnamed_1

Genes (396): A2M, ABCB5, ACCSL, ACOT12, ACP5, ACP7, ADAMTS17, ADCY2, ADGRB3, AGMO, AIF1L, AKAP19, ALK, ANGPT2, ANGPTL7, ANK3, ANKRD30B, ANO5, APOD, APOE, APOLD1, ARHGAP15, ART3, ASB2, ASPA, ASPNAT, ATP10B, ATP6V0A4, AZGP1, B3GALT1, B3GAT1, B4GALNT3, BCAN, BCHE, BCL2A1, BIRC7, BMPR1B, BMX, C10orf90, C16orf96, C1QL3, C2orf72, CA14, CA8, CABLES1, CADM3, CAPN3, CASQ2, CCDC110, CD36, CDH1, CDH19, CDH3, CEACAM1, CECR2, CELF2, CFAP61, CHGA, CHL1, CHRNA6, CHRNA7, CHST6, CHST9, CIMIP2C, CITED1, CLDN1, CMTM5, CNTNAP3B, COBL, COL19A1, COL9A3, CPB2, CPN1, CPVL, CRYM, CTLA4, CTTNBP2, CTXND1, CX3CL1, CXADR, CYGB, CYP7B1, CYSLTR2, DAPL1, DCAF12L1, DCT, DDX43, DIPK1C, DLGAP1, DNAH9, DNASE2B, DOK5, DPP6, DUSP15, DUSP9, EDA, EDNRB, EFR3B, ENTHD1, ENTREP1, EOMES, EPB41L4A, EPHA5, ERBB3, ESR2, ESRP1, FABP7, FAM167B, FCGR2B, FCRLA, FGFBP2, FOXD3, FRMD4B, FSTL4, FXYD3, FXYD6, GABRB3, GABRG3, GAPDHS, GCNT2, GDF1, GFRA3, GJA3, GJB1, GJB2, GLB1L2, GLDC, GNAL, GNG7, GOLGA7B, GPM6B, GPNMB, GPR143, GPR158, GPRIN3, GRB14, GREB1, GRM5, GSTM1, GYG2, GZMB, H2BC18, H2BC21, H3C13, HERC5, HES6, HLA-DOA, HLA-DQB1, HLA-G, HOGA1, HPGD, HPN, HPSE2, HRH2, HRK, HTR2B, IGSF11, IL12RB2, IL16, IL24, INSC, IP6K3, IQGAP2, IRF4, IRS4, IRX6, ISG20, ITGA9, ITGAX, ITIH6, ITK, ITM2A, JAKMIP2, KCNA2, KCNAB2, KCNH8, KCNJ10, KCNJ13, KCNK13, KDR, KLF15, KLHL32, KLHL38, KLHL6, KRT27, KRTAP19-1, KYNU, L3MBTL4, LAMA1, LAMC3, LDB3, LGI3, LHFPL3, LINGO1, LINGO2, LMO3, LMTK1, LPAR3, LRAT, LRP2, LSAMP, LYST, LZTS1, MAL, MAOA, MAPK4, MAT1A, MBP, MCF2, MCF2L, MCOLN3, MERTK, MITF, MLANA, MLIP, MMP8, MOB3B, MPPED2, MREG, MRO, MS4A7, MUC5B, MYH14, MYO16, NAT8, NCAM2, NELL1, NFATC2, NLRP2, NPFFR2, NPM2, NPPC, NRG3, NRTN, NSG1, OCA2, OMG, ONECUT1, OPRD1, OR7A5, OR7C1, OSTM1, P2RX7, P2RY1, P2RY12, PAEP, PAG1, PALD1, PALMD, PAQR8, PCP2, PGM5, PHACTR1, PHF24, PI15, PIR, PKIB, PKP1, PLA1A, PLCG2, PLEKHB1, PLEKHH1, PLP1, PLPPR5, PLXNC1, PMEL, PMP2, PNLIPRP3, POU3F1, POU3F2, PPARGC1B, PPEF1, PPM1H, PPP1R16B, PRDM7, PRIMA1, PRKCB, PRODH, PROM1, PRUNE2, PTPRZ1, PYHIN1, QPCT, RAB11FIP4, RAB17, RAB38, RAB39A, RAP1GAP, RASEF, RBM11, RENBP, REPS2, RETREG1, RFPL2, RGR, RGS1, RLBP1, RNF128, ROPN1, ROPN1B, RP1, RPH3A, RRAGD, RTP4, RUBCNL, RXRG, S100B, SCEL, SCML4, SEC14L4, SEMA6A, SERTM2, SFTPC, SHC4, SHE, SHISA2, SLAIN1, SLAMF9, SLC16A10, SLC16A6, SLC18B1, SLC19A3, SLC24A4, SLC24A5, SLC30A10, SLC30A2, SLC35F1, SLC38A8, SLC45A2, SLC5A10, SLC5A4, SLC7A8, SLCO4A1, SLITRK2, SORBS1, SORCS1, SOX10, SOX2, SOX5, SOX6, SPINT1, SPTA1, SPX, SRSF12, ST3GAL6, ST6GAL1, ST6GALNAC2, ST6GALNAC3, ST8SIA1, ST8SIA2, ST8SIA6, STK32A, STOX2, STUM, STXBP5L, SULT1C2, SV2B, SYK, TCERG1L, TEX15, TFF3, THEMIS2, TMC6, TMC8, TMEM132D, TMEM176B, TMEM215, TMEM229B, TMEM255A, TMPRSS13, TMPRSS5, TOX3, TPBGL, TRIM51, TRIM63, TRPM1, TSHR, TTLL6, TTPA, TTYH1, TTYH2, TUBB4A, TYR, TYRP1, UBXN10, UGT2B7, UNC5C, UNC80, USH2A, VEGFD, VXN, WDR17, WDR72, WIPF3, ZBTB8B, ZNF536
Column: 12964_2022_989_MOESM8_ESM.xlsx-cluster_1-Unnamed_1

Genes (503): A4GALT, ABCC3, ACTG2, ADAM12, ADAM19, ADAM33, ADAMTS12, ADAMTS15, ADAMTS5, ADAMTS6, ADCY7, ADGRL2, ADM, ADM2, ADORA1, ADRA1D, ADRA2A, AHNAK2, ALOX5AP, ALPK2, AMIGO2, ANGPT1, ANKRD1, ANKRD29, ANKRD33B, ANOS1, ANPEP, AOX1, APBB1IP, APCDD1L, APOL1, APOL3, AR, ASNS, ASS1, ASTN1, ATP1A2, AXL, B3GALT5, BCAM, BCAT1, BDKRB1, BDKRB2, BDNF, BGN, BMAL2, BMP2, BMPER, BPI, C1R, C1S, C3, C4A, C4B, C5orf46, CA12, CA9, CACNA1C, CACNA1G, CACNA2D3, CALHM5, CAVIN2, CCBE1, CCDC144A, CCL2, CCL26, CCN1, CCN2, CCR7, CD163L1, CD7, CDA, CDCP1, CDH13, CDH18, CDH6, CEACAM19, CETP, CFD, CFI, CHRD, CHRM2, CHST15, CLCF1, CLIC3, CLU, CMKLR2, CNN1, CNN2, COL13A1, COL15A1, COL17A1, COL1A1, COL21A1, COL3A1, COL4A1, COL5A1, COL6A1, COL6A2, COL7A1, COL8A1, COL8A2, COLEC12, COXFA4L2, CPA4, CPE, CPT1C, CPZ, CREB3L1, CRIM1, CRISPLD2, CSMD2, CSTA, CTXN1, CXCL12, CXCL14, CYP26B1, CYP2S1, DCN, DEPP1, DIO2, DNAH5, DOK6, DPT, DSEL, ECM2, EDIL3, EDN1, EFEMP1, EGFR, EGR2, EIF3CL, ELFN2, EPHB2, EREG, F2RL1, F2RL2, F3, FAIM2, FAM131B, FAM131C, FAM167A, FAM180A, FAM20A, FAM20C, FAT4, FBLIM1, FBN1, FBN2, FERMT1, FERMT3, FGF2, FGF5, FGF7, FGFR2, FIBCD1, FLNC, FOXC2, FOXE1, FOXF1, FOXL1, FOXL2, FSCN1, FTH1, FZD2, G0S2, GABRE, GADD45G, GATA2, GATA3, GATA6, GCNT1, GDF5, GDF6, GFRA1, GLDN, GLI2, GLIS1, GLIS3, GLT8D2, GPC6, GPR183, GPR39, GPR68, GPRC5C, GRAMD1B, GREM1, HAND2, HECW1, HECW2, HEG1, HIC1, HID1, HLX, HMGA2, HOXA11, HOXA13, HOXA7, HOXA9, HRH1, HS3ST3A1, HSPB1, HSPB3, HSPB6, HTRA3, ICAM5, ID1, IFITM1, IGF2, IGF2BP1, IGFBP3, IGFBP5, IGFBP6, IL11, IL15, IL15RA, IL18R1, IL1B, IL32, IL6, IL7R, INHBA, INHBB, INHBE, INSYN2B, IRX2, ISLR, ITGA11, ITGA8, ITGB4, ITGBL1, JCAD, JPH2, KANK4, KCND2, KCNJ15, KCNJ6, KCNMA1, KCNMB1, KCNT2, KISS1, KLHDC7B, KRT16, KRT18, KRT19, KRT34, KRT7, KRT8, KRT80, KRT81, KRT86, KRTAP1-5, KRTAP2-3, LAMA3, LAMC2, LDB2, LDOC1, LHX9, LIFR, LIMCH1, LOXL1, LOXL2, LPAR1, LRATD1, LRP1B, LRRC10B, LRRC15, LTBP1, LTBP2, LUM, LY6K, LYPD6B, MAB21L1, MARCHF4, MDK, MECOM, MEDAG, MEIS2, MEST, MGAT2, MGP, MMP19, MN1, MOV10L1, MRC2, MUC1, MXRA5, MYL9, MYO7B, MYPN, NALF1, NEGR1, NGF, NHS, NHSL2, NIBAN1, NMNAT2, NNMT, NOG, NPAS4, NPY4R, NR2F1, NREP, NRG1, NRP1, NTN4, NTNG1, NUAK1, NUPR1, NXNL2, NXPH4, ODAD2, OLFML3, OLR1, OSMR, OSR1, OSR2, OVCH2, OXTR, P4HA3, PABPC4L, PALLD, PAPPA, PAPPA2, PAPSS2, PCBP3, PCDH18, PCDHB10, PCDHB14, PCDHB3, PCED1B, PCSK1, PDCD1LG2, PDGFA, PDGFB, PDGFC, PDGFRB, PDLIM1, PDPN, PEAK3, PID1, PITX1, PLAC8, PLAGL1, PLAU, PLCXD3, PLEKHG4B, PLEKHN1, PLPP3, PODN, POSTN, PPL, PPP1R3G, PRDM1, PRDM8, PRKAA2, PRR15, PRRX1, PRRX2, PRSS35, PSG1, PSG4, PSG5, PSG9, PTGFR, PTPRB, PTPRD, PTPRF, PTPRN, PTX3, RAC2, RAET1G, RAPGEF4, RASA4, RASL11A, RBM24, RBP4, RCN3, RFX8, RGS7, RHOD, ROS1, RRAD, RSPO4, RTL3, RUNX1T1, S100A3, S1PR1, S1PR3, SALL1, SAMD11, SAMD12, SCAND3, SCARA3, SCN9A, SDR42E1, SECTM1, SEMA3D, SEMA3F, SERPINB7, SERPINE1, SERTAD4, SH2D4A, SH3RF3, SHISA9, SHISAL1, SIX1, SIX4, SLC12A8, SLC1A7, SLC24A3, SLC2A12, SLC2A5, SLC35F3, SLC38A1, SLC38A4, SLC4A8, SLC6A9, SLCO2A1, SLIT2, SLIT3, SNAI1, SNCAIP, SNCG, SOCS3, SPEG, SPINT2, SPOCK1, SRPX2, SSC5D, SSTR1, ST6GALNAC5, STAC, STC2, STRA6, SULF1, SULF2, SUSD4, SVEP1, SYNDIG1, SYNPO2, SYT16, TAGLN, TBX15, TBX3, TCIM, TDRD9, TENM2, TENM4, TGFBI, TGM2, THBS1, THRB, THSD4, TINAGL1, TLE4, TMEM130, TMEM200A, TMEM37, TMEM52B, TMEM59L, TMEM92, TNC, TNFRSF11B, TNFRSF12A, TNFRSF25, TNFSF15, TNFSF18, TNIP3, TOR4A, TOX2, TPBG, TPM1, TRHDE, TRIM29, TRIM55, TRPC3, TRPC4, TSPAN2, TSPAN5, TWIST1, TWIST2, UCP2, VASN, VAT1L, VEGFC, VGLL3, VIT, VSIR, WNT5A, WNT5B, WNT7B, WNT9A, XDH, ZEB1, ZFHX4, ZNF135, ZNF385D, ZNF415, ZNF467, ZNF469, ZNF793, ZSCAN18
Column: 12964_2022_989_MOESM8_ESM.xlsx-cluster_2-Unnamed_1

Paper: PMC9700886 (part 1 of 2)
